Paper: PMC8637442
Source: Rummagene, which extracts columns of genes from supplementary tables. Genes are given as human symbols even where the study used another organism, and not in the table's order.

Column: fcell-09-736910.nxml--Groups
Caption: 6.58 when compared to the NC (0.13 ± 0.032 and 72.007∗∗∗ ± 6.64) groups (**Table 2**)  Effect of VOA/VIN on oxidative stress markersG1G2G3G4G5G6G7
Genes (6): BAG6, C6orf47, CLIC1, GPANK1, MSH5, PRB3
